Paper: PMC6680377
Gene lists read by software from the paper's tables and supplementary files (Rummagene). Names were converted to human gene symbols, whatever the organism studied; row order is not kept.

Column: bsr-39-bsr20190625.nxml--Hub_genes
Caption: of the 150 DEGs were contained in the miRNA–mRNA regulatory network (Figure 10 and **Table 3**)  The interactive relationship between hub genes and miRNAsMYCSLC2A1PKMPLAUPPARGMETITGA3
Genes (7): SLC2A1 ITGA3 PLAU PPARG MET MYC PKM
